Paper: PMC11638590
Source: Rummagene, which extracts columns of genes from supplementary tables. Genes are given as human symbols even where the study used another organism, and not in the table's order.

Column: mmc1.docx-0-Related_gene_name
Genes (8): LAMP2, STARD5, NPC2, OSBPL2, OSBPL5, STARD3, OSBPL8, NPC1

Column: mmc1.docx-2-Gene_name
Genes (19): GPAT3, SCD, SREBF2, NPC1, SOAT2, FASN, LDLR, SLC2A4, ADIPOQ, FABP4, DGAT2, NPC2, CD36, AGPAT2, MCAM, ABCA1, GAPDH, SOAT1, LPL
